Gene lists read by software from the paper's tables and supplementary files (Rummagene). Names were converted to human gene symbols, whatever the organism studied; row order is not kept.

Genes (10): BBC3 CXCR4 DKK2 EGFL7 FOXC1 GIT1 IGF1R PRKCI STAT3 WNT7B
Column: ijms-18-01523.nxml--Target_Genes
Caption: review, we compiled the targets of different miRNAs for potential oral cancer therapies in **Table 2**  miRNAs and their target genes in oral cancer cellsAktSTAT3PUMANP-1FOXC1PRKCIWNT7BHsp90, Hsp110ERRαEGFL7IGF1RGIT1CXCR4DKK2

Paper: PMC5536013
